Paper: PMC4881491
Source: Rummagene, which extracts columns of genes from supplementary tables. Genes are given as human symbols even where the study used another organism, and not in the table's order.

Column: ijms-17-00665.nxml--Target_mRNA
Genes (7): ATP2A2, CCKAR, HMGCR, KLF15, MTPN, SMAD3, SOCS3
